Paper: PMC12293430
Source: Rummagene, which extracts columns of genes from supplementary tables. Genes are given as human symbols even where the study used another organism, and not in the table's order.

Column: cimb-47-00485.nxml-Table_5-Primer
Genes (6): AKT1 GAPDH IL6 MAPK1 TNF TP53

Column: cimb-47-00485.nxml-Table_7-Gene
Genes (21): AKT1 CASP3 CCND1 EGF EGFR ESR1 HSP90AA1 IL10 IL1B IL6 INS JUN MAPK1 MMP9 MYC PTEN PTGS2 RELA TNF TP53 VEGFA

Column: cimb-47-00485.nxml-Table_9-Receptor
Genes (5): AKT1 IL6 MAPK1 TNF TP53
